Gene lists read by software from the paper's tables and supplementary files (Rummagene). Names were converted to human gene symbols, whatever the organism studied; row order is not kept.

Genes (15): PPARA, FN1, CAV1, INS, TNF, RELA, IL6, CASP3, STAT3, ALB, NOS3, TP53, VEGFA, PPARG, EGFR
Column: nutrients-14-03244.nxml--Gene_Symbol
Caption: significant targets of curcumin (Figure 4). The details of the screening are reported in **Table 2**  The hub genes of the diabetes PPI network that are the targets of curcuminTP53EGFRSTAT3PPARGIL6CASP3VEGFANOS3PPARAFN1

Genes (10): IL6, VEGFA, TP53, NOS3, FN1, PPARA, CASP3, STAT3, PPARG, EGFR
Column: nutrients-14-03244.nxml--Shared_Protein_Targets

Paper: PMC9370108
